Paper: PMC5558651
Source: Rummagene, which extracts columns of genes from supplementary tables. Genes are given as human symbols even where the study used another organism, and not in the table's order.

Column: 12943_2017_680_MOESM3_ESM.docx-0-Protein
Caption: reagents (Pierce, Rockford, IL). Antibodies used in this study were shown in Additional file **3**  Antibodies used in this study. (DOCX 15 kb)
Genes (8): MMP13, SOX4, MMP2, AGO2, HDAC1, STAT3, EZH2, MAPK1
